Paper: PMC6794841
Source: Rummagene, which extracts columns of genes from supplementary tables. Genes are given as human symbols even where the study used another organism, and not in the table's order.

Column: 12943_2019_1079_MOESM6_ESM.xlsx-Sheet1-geneId
Caption: NCBI’s Gene Expression Omnibus [19] and are accessible through GEO Series accession numbers GSE129535, GSE129**6**  Additional file 6: Supplementary raw data 3. Analysis of MeRIP-seq analysis combined with transcription sequencing to clarify the differential expression after knockdown of YTHDF3
Genes (86): VWA1, MRPS21, PGD, AKR1A1, SKI, PRPF38B, PCSK9, TUFT1, FBXO6, EFNA3, SLC50A1, AGO4, INTS3, ATF6, TMEM69, BCL9, PNRC2, LAMC1, DHDDS, IPO13, RPL22, TCEANC2, KIF1B, TXLNA, METTL25B, PSMB4, NBPF3, PEX10, GABPB2, LMNA, NECAP2, ATAD3B, AGO1, PRCC, MOV10, INAVA, ESPN, SZT2, ACOT11, RPL5, KHDRBS1, NCSTN, RBBP4, AHCYL1, ATAD3A, SLC27A3, PRPF3, EPB41, RASAL2, XPR1, PRRC2C, NCDN, IPO9, NAXE, KPNA6, SOX13, TSPAN1, GNAI3, TINAGL1, TMEM61, PABPC4, TOR3A, RPL11, SFN, MIB2, LRP8, CDK18, MAP7D1, UFC1, CNKSR1, PPIH, EPHB2, PLEKHM2, PRDX6, TTF2, FNBP1L, ZSCAN20, MNMIP1, ZBTB48, NIT1, ARID1A, UBAP2L, CPT2, CTNNBIP1, H6PD, ZNF362

Column: 12943_2019_1079_MOESM6_ESM.xlsx-Sheet1-geneName
Genes (87): CPT2, H6PD, MRPS21, RPL11, MAP7D1, PRPF3, CTNNBIP1, SLC50A1, MIB2, RASAL2, ACOT11, PCSK9, KPNA6, TSPAN1, NCDN, UFC1, ZSCAN20, LMNA, INAVA, PGD, AGO1, AHCYL1, PABPC4, BCL9, MOV10, UBAP2L, ARID1A, PEX10, PLEKHM2, ZBTB48, IPO9, PRDX6, AGO4, PRCC, ATAD3B, GABPB2, NIT1, PNRC2, NAXE, RPL5, TINAGL1, KIF1B, PRPF38B, EPB41, EFNA3, XPR1, METTL25B, AKR1A1, NBL1, GNAI3, TUFT1, SZT2, SOX13, FNBP1L, MNMIP1, TMEM61, LAMC1, VWA1, NCSTN, INTS3, TTF2, RBBP4, NBPF3, ATF6, ESPN, KHDRBS1, TCEANC2, ATAD3A, NECAP2, PPIH, TXLNA, FBXO6, RPL22, CDK18, PRRC2C, SKI, PSMB4, SLC27A3, CNKSR1, SFN, DHDDS, TMEM69, IPO13, ZNF362, EPHB2, TOR3A, LRP8
